Source: Rummagene, which extracts columns of genes from supplementary tables. Genes are given as human symbols even where the study used another organism, and not in the table's order.

Genes (8): NCOR2, CCR7, CD3G, FCN1, IL7R, CD14, CTSS, CD3D
Column: DataSheet1.pdf-8-LYZ

Genes (19): CD86, KYNU, IL1A, NOS2, CCL5, CXCL9, IRF5, MARCO, CCR7, IL1B, CXCL11, IL6, CD40, FCGR1A, IRF1, CXCL10, TNF, IDO1, CD80
Column: Table1.xlsx-Supplemental_Table_S2D-M1_Polarization

Genes (46): LYVE1, MMP14, CCL20, MRC1, CD163, CD200R1, ARG2, IL10, CCL17, CCL22, CCL4, CSF1R, IL1R2, MMP9, ARG1, TNFSF12, CD276, FASLG, VEGFA, TGFB1, CLEC7A, CCL24, FN1, VEGFD, TNFSF8, FCER2, VEGFB, CCL18, CCL13, CTSA, IL4R, VEGFC, IRF4, TGFB2, CD274, PDCD1LG2, WNT7B, VTCN1, IL1RN, TGFB3, CTSD, MMP19, MSR1, EGF, MARCO, CTSB
Column: Table1.xlsx-Supplemental_Table_S2D-M2_Polarization

Genes (10): CCL17, CCL2, CCL13, CCL22, TNF, CCL5, CCL3, CCL8, CCL7, IL1B
Column: Table1.xlsx-Supplemental_Table_S2D-Pro_inflammatory

Genes (779): ZNF644, NRBP1, BTN3A1, AOAH, GNAQ, PRELID3B, DDX24, OAZ1, STAT2, RNASEH2C, SELL, CYB561A3, ORAI1, SULT1A1, CD93, SUMF1, AP1S2, USP47, CHIC2, SYAP1, APOBEC3C, P4HB, YARS1, PAK2, POLD4, DEDD2, RAB34, ACBD3, TRIM69, HADHB, DDX18, TRIM56, PRRC2C, DUSP2, METTL15, SSH2, USP12, PIK3IP1, STX11, SNX1, WDR70, CD52, ALOX5AP, WTAP, GZMM, GLIPR1, IFITM3, TAOK1, LGALS3, FCER1G, MCMBP, TRIM22, NASP, OAS2, IRF2, STK17B, CPD, MT2A, STAT1, CARS2, IFI44L, CSF1R, FGD4, STAT5A, TAF15, R3HDM2, GBP4, FLOT1, MCTP1, EIF1B, CASP4, SUCLG2, WAPL, HGSNAT, CYFIP1, NCOA7, CXXC5, ID1, SLC9A9, CHST12, GNG7, IRF7, PPP1R12A, BCL2, ZMAT2, KLF7, GGA2, PRKAR1A, MAF, DDX1, RPLP0, GRB2, UTRN, WIPI2, GADD45B, TINF2, DENND2D, GIMAP4, PPHLN1, ZBTB20, SEL1L3, ATP6V0B, ST3GAL1, ATF7IP, RBBP4, SMCO4, COMMD9, MICU1, SGK1, FPR2, STK10, EPSTI1, PRKCB, INSIG1, MS4A1, SAMD9L, S100A8, SDHA, HVCN1, RGL1, WAS, MYADM, PIM1, DHRS3, U2SURP, LILRA5, ZFAND2A, ACBD5, EXT1, MAD1L1, SUN2, GOPC, MYD88, YBX3, CREBL2, NDFIP1, LY6E, PMAIP1, ABHD12, FLNA, CCT4, CCR1, DBNL, SPATS2L, HLA-DQA1, GPR65, NBEAL1, ARHGAP26, DTX3L, SRRM1, PTPN4, DUSP6, IFIH1, RNASEH2B, SRSF7, MPHOSPH8, MBP, SLFN5, TFEC, MXD1, RGL4, METRNL, PSMC1, NOLC1, FOXP1, PSMD12, ATP6V1H, MBNL1, SRGAP2, ATP11C, MPHOSPH6, IER3IP1, NRAS, HERPUD1, C9orf72, CLIC3, MAT2B, NUDT16, PGP, AHNAK, PRPF40A, AP3S1, RPF1, HLA-F, CREB3L2, MYCBP2, DDIT3, PSMD14, PITPNC1, CAB39, ACTR10, RIPK2, KLF6, VASP, WBP1L, GNA15, RHBDD2, SMIM14, MARK3, SYF2, PDIA3, TRIB1, FNIP1, TBCA, MS4A6A, TTC14, FES, VPS41, IFI44, LILRB2, HBS1L, ABRACL, TPRA1, EGR2, ATM, PIP4K2A, IVNS1ABP, HBP1, BAZ1A, HES4, SF3A3, SIRT2, CCDC107, POU2F2, ASAP1, RGS2, RAB5A, SMIM3, UBE2E1, VPS13C, MEF2C, TALDO1, RCSD1, JMJD1C, CCT3, PTPRC, TMEM165, NINJ1, ARPC2, SH2D2A, RABGGTB, LY96, TRIM13, EGLN2, MYO9A, IFIT1, OAZ2, ADGRE5, GOLGA4, HDAC3, AREG, SYTL3, BACH1, SASH1, ARID5B, FEM1B, TMX1, IFNGR2, HNRNPUL2, RAB29, CFAP20, CRYZL1, KYNU, ZSWIM7, LYSMD2, CNTLN, HERC4, PLXND1, LPP, C16orf54, PARP10, RHOB, TBXAS1, UCHL5, CD63, UBR4, CCDC91, NRDC, HLA-E, P2RY8, FCGR3A, TIMM17A, PPIB, SHISA5, OXSR1, MRPL16, ZDHHC7, CD300C, RALA, ARF5, METAP2, UBE2B, CLEC2B, GLRX, CNIH4, DERL2, DERA, DPP4, BAZ2B, MYDGF, PLIN3, FRYL, NDUFB1, SAR1B, STAT6, EIF1AY, RAD23B, DDX17, CASP1, TRIM44, CCNC, VAMP5, EIF4H, BDP1, APOL6, NHLRC3, MIER1, S1PR4, LPCAT1, RALB, FIP1L1, TMF1, FOS, RSL1D1, MPEG1, PDIA6, YBX1, ANKRD44, ATP6V1F, RNF213, HK3, GIMAP2, TK2, SELPLG, SPOP, TMBIM4, NDUFA3, GLG1, DOCK5, MOB4, FGL2, PLAC8, PPP1R21, ARID4A, ISY1, ABCA1, ACYP2, IMP3, KLHL24, NADK, SUPT3H, MARCHF1, C1orf162, ATG16L2, AKIRIN2, DENND1B, FLI1, BTN3A2, PSMB7, CLEC12A, CLEC4E, SCPEP1, MSRB2, NAMPT, CD79A, SMAP2, NFYC, RNF149, ABHD17A, ZFP36, EGR3, TMEM167B, CEP170, FOSB, EFCAB14, PDE7A, PHACTR2, LYZ, ARHGAP9, IL2RG, LMNA, GGA1, DERL1, SIVA1, HMGA1, EIF4E, RGS18, IQGAP2, GID8, PNPT1, PSMC6, ATRX, GRPEL1, ACOT9, MSRA, RALGDS, CERS6, DCAF6, TNFSF10, FLT3LG, GNAI3, LDLRAD4, TUBB, SEC23A, SFXN1, SIPA1, CHURC1, HCST, JAK2, IFIT2, CD33, RGS14, RAPGEF1, SERINC5, DNAJB11, CARD16, UBXN6, GSAP, GNPTAB, ACADVL, OSTF1, GPR171, CSK, SH3BP5, ANKRD22, UBE2Q2, PPP6C, MFSD1, GK, RNF7, NLRP3, MAFF, REEP3, ZMYND8, TM2D3, TMEM51, SNX10, ZC3H7A, CMC1, IFITM2, SPON2, DPEP2, SMC3, MX1, DPYSL2, NHERF1, ARHGAP30, CCDC12, AQP3, BCL11A, TRAM1, ZSWIM6, SIGLEC1, THEMIS, DPYD, ARL6IP1, PTPN6, ALG13, RASGEF1B, EEA1, CHD9, CARD19, CYBB, SPN, ZC3H15, PYCARD, SF3B2, ARPC5L, RNF125, HDIP1, RAB8A, TAP2, PITHD1, SRP54, TMBIM1, ALG5, OSTM1, DNAJC5, RNMT, TNFSF13B, KLRF1, MS4A7, IER3, CLIP4, IL2RB, PNPLA8, GIMAP1, LACTB, SFPQ, RIOK3, FPR1, USP3, BCL6, TOB1, LGALS9, ST8SIA4, PSMB10, ARHGAP15, COPB1, N4BP2L1, ERO1A, FMNL2, FXR1, RB1, TSPAN14, TUBB4B, SAMD9, CMIP, KLRG1, HCLS1, ELF1, ZFAND6, RB1CC1, TM9SF2, CD38, SNRPB, FCHSD2, SYK, CREM, NGDN, GNAI2, APOL3, SNRPA1, NSL1, SPG11, SZRD1, PIAS1, FBXL3, HNRNPH3, CEP63, VMP1, KCTD12, NBR1, TLR4, MGAT1, SRGAP2B, RAB2A, GAPDH, CHMP1B, EWSR1, SAMD3, NEDD9, SLFN11, RIN2, CD74, LBH, FGD2, CCND3, CYBA, MYO1F, RBM39, PPP1R15A, LRCH4, HEBP2, BTK, RAC2, TMED2, ENTPD1, SP110, COPS2, LITAF, RTN4, LILRB3, KIAA0930, ATP2B1, ALDH1A1, PAIP2, ITPR2, VAMP8, AP2A2, TMEM218, SSBP4, FCRL2, GPBAR1, PTGER2, LPIN2, SCFD1, NFKBIZ, POR, TRIM38, DGUOK, MXI1, YTHDC1, SAFB, SQSTM1, SIGIRR, DUSP1, TPST2, SNRNP40, GPRIN3, KLHL6, DHX29, GIMAP8, TMEM11, ARL5B, RAB5C, NABP1, RAB18, LYPLA1, SDF2L1, HLA-DRA, ELMO1, KRT10, CYSLTR1, NTAN1, HSPA5, RNF114, ITSN1, MGLL, FYN, LAPTM5, FTH1, COQ2, CHCHD7, LYST, JAML, DMXL2, MX2, GBP2, KLF2, MTAP, CSDE1, RABGAP1L, IKZF3, CORO1B, HLA-DRB5, CHMP4B, SNX17, EVL, GTF2F2, SYTL1, FBXO7, EGR1, KCNE3, DLD, STX8, IFI6, LSM6, ETNK1, AIMP1, OAS1, LUC7L2, EMC3, NCF1, CYTH4, DCK, ARRDC1, HINT1, ZNF267, IFIT3, GPR155, GDI2, TXK, DECR1, SNX9, SLC35B1, CYTIP, MYO5A, PHKB, SAP30BP, PLIN2, SLC17A5, DNASE2, SGMS1, FRMD4B, LRRFIP1, SNX4, HLA-DPA1, DOCK10, SEC61A1, SLC8A1, SLC25A33, TSC22D4, PLSCR1, SRSF11, PSMB9, GYPC, CTDSP1, TMT1A, LGALS2, SLC75A1, FCMR, LIPA, KRR1, FCRL1, BANK1, ST6GAL1, CDC123, CARD8, RNF145, LRP10, RAB14, CD55, ACBD6, ZNF292, TMEM131, ATP6V1E1, RBM23, PHF3, SCIMP, PARP14, CCNH, SURF4, NDUFV2, RBPJ, SLC3A2, CAMTA1, SLC38A10, SNW1, MGAT4A, WARS1, HLA-DOB, TBC1D5, ACSL5, TLR1, TXNRD1, PRCP, BIN2, SECTM1, TCF4, EIF4EBP3, PFN1, PSMD7, ZDHHC6, ADK, RBCK1, TIPE2, ISG20, PDCD6IP, CDC26, ARPP19, XAF1, SGPL1, SCLT1, GABARAPL2, KIF20B, NFIL3, GRINA, SENP5, GBP5, SRGN, PLEKHF2, CALR, GIMAP7, SIAH2, C3AR1, NFAM1, MED4, PIK3R1, SNAP23, SNX27, TMED10, NR4A1, SRSF4, VMA22, ABCG1, ICAM2, SIGLEC9, GORASP2, ATP6V1G1, ANKS1A, SAMSN1, TBC1D9B, SPNS1, DNAJB14, GIMAP6, ATP6V1A, UNC50, RDH11, MTCH1, PLP2, ATXN3, TMSB10, NR4A2, SKAP2, SPPL2A, BPTF, SPIB, PDE4B
Column: Table1.xlsx-Supplemental_Table_S3A-Gene

Genes (23): B4GALT5, ATP6V1A, EPB41L3, SAMD8, RNF24, SLC17A5, DNAJC3, EIF4G3, FAR1, VDR, PLA2G4A, E2F3, MEF2A, ABCA1, IFNGR2, ZFAND3, MAP3K20, NT5C2, CEP170, PSTPIP2, JARID2, MTMR3, XPO7
Column: Table1.xlsx-Supplemental_Table_S4A-X

Genes (713): TOMM6, UPP1, SDF2L1, SLC17A5, EPB41L3, MAP3K8, TXNDC11, FYB1, LUC7L, LATS2, DENND3, ABCB7, TMF1, SFT2D2, PKN2, YOD1, EIF4G3, SMURF1, PRDX1, ZCCHC2, KLF10, MAP3K14, BRWD1, TBK1, ATP11B, MORC3, PI4K2A, POLB, SLC9D1, ABCG1, BRAF, GNPTAB, DERL1, ERCC6, ITCH, ARFGAP3, IFNGR2, TMEM41B, MKRN1, CALR, YTHDF2, CHMP4B, SMG7, JUND, DUSP6, PRRC2C, ZFAND3, RYK, LACTB, MED23, NAA15, VPS26C, WWP2, CTNNB1, RAF1, PRP4K, ZNF326, PRDM2, TRAF6, SPPL2A, OSBPL9, CORO7, FAM222B, KAT6A, ARID4A, PSME4, NCOR1, PDIA3, GRK3, IL6ST, TOR1AIP2, TRIM38, CHD3, ANXA2, RSF1, BLVRB, LCP2, PIK3R1, APOL6, ANKHD1, DHRS3, SLC6A6, LITAF, PJA2, TNKS2, SH3GL1, KDM6A, SECISBP2L, RMND5A, NIPBL, SMCHD1, GTF2B, HIPK2, WTAP, HDIP1, PPM1A, TNRC6A, WDFY1, RUFY3, FOSL2, DPP8, UBR4, TSC22D2, JUNB, PTPN11, PIK3CG, SOS2, ITGA5, HYCC2, S100A4, PPP2R2A, PSTPIP2, ATF2, PUM1, CLEC2B, SEC16A, TBL1XR1, GNA15, ATP13A3, ARK2N, RAB5A, DYRK1A, S100A9, CTNND1, RANBP2, PARP6, RAB11FIP2, NDUFV2, STK24, SAMD8, MAP3K20, TMEM63B, KLF2, ZBTB43, GAB2, ACSL1, YTHDC1, XPNPEP1, CDYL, C1orf162, GALNT7, FOXK1, MRPL22, BAZ2A, UBE2H, MARCHF5, MED26, PPP4R2, TCF20, KLHL5, HMGA1, CNOT2, ZFAND2A, NR1D2, UBXN4, NFE2L2, FBXO11, GLYR1, GBF1, SMAD3, CYBB, MTCH1, RUNX3, PGS1, XPO7, KLHL24, FRS2, AQR, LYZ, DSE, PCMTD1, SUSD6, TIMM23, SYNJ1, PRNP, EZH2, RNF10, ILKAP, SUZ12, FOS, ELF2, ZNF644, HCLS1, ANKDD1A, TIPARP, ARSI, PSMD12, IFI30, MCM9, FOXJ3, GMFG, MCTP2, CAB39, KPNB1, ARHGAP17, PIAS1, TPP2, MNDA, ARRDC3, MED15, KPNA6, USP3, CYRIB, SH2B3, MAPK6, SAR1A, RNF19A, YARS1, MIDEAS, NOTCH1, SEC63, DHX9, FNIP1, CUL1, PAFAH1B1, ADAR, FOXK2, GBP2, UIMC1, NRIP1, VOPP1, NUFIP2, KDM5B, ZFP91, BIN3, ZMIZ1, HSPA5, ABCA1, GORASP2, LUC7L2, CTDSPL2, ARHGAP21, ZNF292, FUS, SLC23A2, RCOR3, FPGS, GGA1, WIPF2, CYBA, SUPT6H, BRAP, TBC1D15, GATAD2B, MINK1, PHACTR4, SMPDL3A, MTHFR, CHD2, PLEKHM2, HMGXB3, THRAP3, SEC24B, ELF4, IL31RA, SLC15A4, SOS1, SYF2, ABHD12, FAF2, RCOR1, HIF1A, GRN, USF3, SFSWAP, AGTPBP1, PPP1R12A, ARAP2, RICTOR, S100A8, CYTH1, ARPC5, LONP2, TBL1X, TYMP, SH3BP2, NXT1, RPRD1B, PPP4R3A, TAPT1, TXNRD1, GCC2, PTPN12, XPO6, COX5B, UVRAG, MGAT4A, ANXA5, PTGER4, EP300, ZFR, FAM168B, TMBIM4, COPS2, UBL5, R3HCC1L, HELZ, YAF2, TMED7, NCK1, WDR45B, SLC22A15, EWSR1, NBPF12, AHCTF1, ACAP2, KMT2C, IKZF5, LMTK2, ARID1A, CORO1A, LSM14A, FNDC3B, OGA, HADHB, RLF, THRA, ATXN7, FAM107B, MBD2, EPN1, MS4A6A, RALGDS, NRF1, NOTCH2NLC, CENPC, AFF4, BLTP3B, SBNO1, WDR48, DCUN1D1, CPT1A, ATP6V1H, SCFD1, CD14, QRICH1, TPI1, ARID2, CEP170, RANBP3, RBM33, SNX30, SEC14L1, USP33, SEPSECS, WAPL, ZMYM2, GPBP1, BLTP1, HNRNPM, CNOT4, PRKD3, PPP6C, CDK17, SLMAP, PEX14, ANKRD11, GOLGA4, THOC2, KDM2A, ABHD2, IGF2BP2, ARL8B, SRSF11, BMF, ECPAS, ZNF791, ZDHHC20, CAPN7, BMAL1, LRRC8C, COPA, B4GALT5, NDUFA13, RUNX2, DHX8, PIK3CD, FBXW7, TRRAP, ULK1, GRB2, SLC71A2, KIF13B, RAB8B, SLC25A37, AMFR, PIK3R5, RALA, KCMF1, ZZEF1, MACO1, EML4, LSP1, RAB20, RIT1, ZFP36, PARP8, FOXO1, KLHL2, SAFB, CBX6, ATOSA, DNMBP, BTG3, RREB1, USP38, TM9SF3, TRA2A, SMURF2, HERC1, PUM2, CDC27, ZNF618, PITPNA, YTHDF3, AIF1, PDLIM7, ACTB, SRPK1, OPA1, TOP2B, CUL3, DOT1L, MKNK2, PPP6R3, FIP1L1, DDHD1, E2F3, USP47, FKBP1A, MAX, CAPG, SERINC1, MKLN1, PPP2R5E, OAZ1, ARID4B, ANXA1, NT5C2, INTS13, CD82, RBM26, C8orf76, LGALS8, EPS15, TSPO, CHKA, PELI1, MBTPS1, CRAMP1, CDC42SE2, ATP9B, RFFL, GNE, BBX, PIKFYVE, VAV1, SORL1, ATP5F1E, TBC1D2B, TLE3, SNRK, REC8, SETD5, HOOK3, SNW1, ARL4C, GPATCH8, VDR, USP4, EP400, C3orf62, FAR1, STK10, USP12, PLEKHB2, SMAD7, ZCCHC8, CSDE1, CHD1, ATP2A2, EPC1, NUP58, YY1AP1, UBR5, TMEM38B, UBE2E3, AHDC1, GNB4, UBA6, DNAJB14, CDK11B, MPEG1, IRAK2, SELENOO, KDM5A, CHD6, RRAGD, LMBRD1, NAA25, USP9X, FAM91A1, ZBTB7A, CCDC93, FLVCR2, TOP1, PDK3, CPEB4, KRR1, ARPC1B, CHPT1, LPCAT3, TLK2, OSGIN2, RTF1, SSH1, MARK4, ADNP2, ROCK1, RPRD2, IP6K1, DCP2, PSMB9, ABCD3, DCP1A, RAB2A, TUBB6, ARHGEF2, TUT4, TENT2, ARL8A, PHIP, CBL, KPNA3, SPOPL, LIMK2, SOAT1, PIP5K1A, UBE2E1, SF3A3, FCER1G, TSPYL2, MTMR3, CYLD, EPB41, PTK2, CAP1, GAPVD1, N4BP1, RB1CC1, COG3, DNAJC3, PCM1, NPEPPS, NINJ1, NBPF11, KLF9, WDSUB1, PIK3CA, ARID3B, MARCHF6, MAP2K4, KDM3A, PPHLN1, EIF2AK2, ANKLE2, NDST1, ATP5PF, EEPD1, CKLF, MYL6, RAPGEF1, NKTR, SH3BGRL3, CCDC50, WDR20, PSMD5, ANKRD12, AAGAB, PREX1, S100A11, DYNLL1, DUSP1, PDPK1, INO80, GATAD2A, RIOK3, MANBA, ATP5MF, PRPF3, PEX13, TRAPPC10, IRF1, PFN1, GGA2, ITSN2, RNF38, FBXW11, PHTF2, WAC, ICAM1, SLK, GPBP1L1, USP15, CXXC5, ATP6V1A, SERF2, CAMSAP1, MAML1, SAP130, MYO9B, MAP3K2, SREK1, MTMR10, PLEKHM3, STAT1, DYNC1H1, ETV6, ATP6V0E1, UBAP1, VCAN, NLRC5, ZDHHC7, LCOR, RIF1, GPR107, FGL2, ZNFX1, IST1, RBPJ, CARD19, NCOR2, GGNBP2, APPBP2, HTT, RC3H1, FOXO3, TRAF3, USP34, GNA13, HMGXB4, CLIP1, UBE3A, TLE4, FGD6, CHD9, RNF145, NUP50, MTREX, SHOC2, AKIRIN1, FMR1, PHF3, CDK11A, STX3, DACH1, STT3B, PPWD1, INO80D, SP3, KIAA0232, PFKFB3, ZNRF2, ARMC8, EPG5, MYL12B, SETD2, CYTH3, PRRC2B, TGFB1, GPRIN3, CALM2, STAT3, SPG7, DENND5A, SMG1, MYLIP, PTK2B, XPO4, NDUFA11, TRIM33, KLHL20, TRIM25, ZNF451, WARS1, MYL12A, TBC1D23, RAB12, NECAP1, ARFGEF2, PTBP2, NFAT5, SNX9, SWAP70, RUNX1, FHIP2A, PRKCI, MECP2, ACVR1B, ZFAND6, QKI, FMNL1, SLC25A36, RNF24, MEF2A, USP24, TAX1BP1, SMC5, PNISR, JARID2, CST3, MED13L, DCAF5
Column: Table1.xlsx-Supplemental_Table_S4B-gene

Paper: PMC12867797
